Gene lists read by software from the paper's tables and supplementary files (Rummagene). Names were converted to human gene symbols, whatever the organism studied; row order is not kept.

Genes (237): ACOT9, AGA, AHCYL1, AHNAK, AKAP1, ANKRD52, ANLN, ARFGAP1, ARMC6, ATAD1, ATP6AP1, ATP6AP2, ATXN10, AURKA, AURKB, BAIAP2L1, BANF1, BCAP31, BCL2L13, BOP1, BTF3, BUB1B, BUD23, BUD31, CAB39L, CCDC50, CCDC6, CCDC86, CDCA8, CDK7, CEBPZ, CHAF1B, CIRBP, CKAP5, CLCC1, CLINT1, COIL, COMMD9, COX7A2L, CTH, CYP51A1, DCAF1, DDX21, DDX24, DDX27, DDX31, DDX50, DDX52, DDX54, DDX56, DHRS1, DHRS2, DHX33, DHX37, DHX8, DNTTIP2, DSG2, DYNC1H1, EDF1, EEF1D, EPN1, EPPK1, ERG28, ESPL1, FAM120A, FASN, FBXO21, GAMT, GLS, GPD2, GTF2B, GUK1, HAX1, HELLS, HEXA, HPS5, HUWE1, ICAM1, IGF2R, IMP3, IMP4, INCENP, INTS1, IRF2BP2, ITGA2, ITGAV, ITGB1, KBTBD6, KIF11, KIF14, KIF20A, KIF23, KIF2C, KIFC1, KPNA2, KRR1, KRT18, L1CAM, LAMB1, LARP4, LGALS3BP, LIG1, LMAN2, LRSAM1, MAPK3, MARCKS, METTL2B, MIA3, MLH1, MPHOSPH10, MTR, NDRG3, NFIC, NGDN, NOC3L, NOC4L, NOL6, NOL7, NPTN, NSUN5, NUDCD3, NUP214, NUP35, NUSAP1, PACSIN3, PAK1IP1, PARP2, PARP4, PARVA, PAWR, PCBP1, PCYOX1, PDCD11, PDCD4, PES1, PGRMC1, PICALM, PIK3C2B, PKN1, PKP2, PKP3, PLK1, PLOD3, PLXNB2, PNKP, POLDIP3, POLR1A, POLR1B, POLR2A, POLR2B, POLR2C, POLR2E, POLRMT, PPP1R13L, PPP4R1, PRC1, PRKCD, PRKCSH, PRKDC, PTBP1, PTK2, PUM1, PYM1, QRICH1, RAB27A, RACGAP1, RAD18, RAD21, RAD23A, RANBP2, RANGAP1, RBM19, RBM28, RBM3, RBM34, RBM4, RBM7, RCL1, RECQL4, RFK, RP2, RPL7L1, RPS27A, RRM2, SASS6, SCD, SCRIB, SDAD1, SHCBP1, SLC25A24, SLC38A2, SMN1, SON, SPART, SPOUT1, SSNA1, STAT6, SURF6, TBC1D4, TBL3, TFAP2A, THADA, TIMELESS, TIMM17A, TIMM23, TIMM8A, TK1, TMEM70, TOP2A, TPR, TPX2, TRAF2, TRIP6, TSEN34, TSR1, TUBAL3, TUBB3, UBE2S, UHRF1, USP10, USP11, UTP11, UTP14A, UTP18, UTP20, UTP6, VPS33A, VPS36, WDR4, WDR70, WWP2, YBX1, YTHDC2, YTHDF1, YTHDF2, ZFP91, ZNF451
Column: mmc4.xlsx-Sheet2-Paclitaxel_SILAC

Genes (343): AAMDC, ABHD10, ACADSB, ACOT7, ACSL3, ADISSP, ADNP, AGR2, AK1, AK4, AKAP13, AKAP8, AKR1C2, ALAD, ALDH4A1, ANKLE2, ANXA3, APEH, APOL2, APP, ARHGAP12, ARHGAP17, ARL3, ARMC6, ARRDC1, ASMTL, ATL2, ATOX1, ATP2B4, ATP6V1A, ATP6V1D, AURKB, BAG2, BAZ1B, BCAM, BLVRA, BUD31, BZW2, C11orf68, C8orf33, CALCOCO2, CAPG, CARHSP1, CAST, CAT, CCS, CD55, CD9, CD99, CDKN1A, CEP55, CETN2, CHMP2B, CHMP5, CISD1, CISD3, CLGN, CLIC4, CLIP1, CLU, CMAS, CNN2, COA3, COA6, CORO1B, COTL1, CRIP2, CRIPT, CROCC, CSDE1, CSRP1, CTTNBP2NL, CYB5A, CYB5R1, DAGLB, DCXR, DDAH2, DDX21, DDX54, DDX56, DHCR7, DHX37, DNAJB1, DNAJB12, DNAJC1, DNAJC11, DNMT1, DSP, ECE1, EDF1, EEFSEC, EHD1, EHD4, EIF1AD, EIF4EBP2, ELOF1, ELP2, ELP3, EXOC6B, EZR, F11R, FAM107B, FAS, FBXL18, FDX1, FLNB, FLYWCH2, FNBP1L, FSCN1, FTH1, GABARAP, GALM, GBP2, GCC1, GFUS, GIPC1, GIT2, GLCE, GLG1, GLRX5, GLYR1, GM2A, GMDS, GNAQ, GNB1L, GOSR1, GOT1, GPX8, GRB2, GTF2B, GTF2I, H1-0, HAT1, HEATR5A, HELLS, HEXIM1, HLTF, HMOX1, HPCAL1, HSPA2, IDI1, INPPL1, IREB2, IRF2BP2, ISCA2, ISG15, ISYNA1, ITM2B, ITPK1, KDM3B, KIF13B, LGALS3, LGMN, LIMA1, LIPA, LMCD1, LRRC20, LTA4H, LTBR, LUZP1, MACROH2A2, MAP2K3, MBD3, MCU, MICU1, MINPP1, MISP, MIX23, MLEC, MLPH, MPG, MPZL1, MRPL10, MTA1, MTM1, MTUS1, MYBBP1A, MYO1B, MYO1E, NAMPT, NAPA, NCOR2, NCSTN, NDRG1, NECAP2, NEU1, NHERF1, NIT1, NME7, NOP14, NOSIP, NPC1, NPC2, NRCAM, NUB1, NUDT19, NXN, OAT, OS9, OSTF1, PAPSS1, PAPSS2, PBDC1, PBXIP1, PC, PCK2, PCM1, PDE6D, PDLIM1, PDLIM5, PDP1, PDPK1, PGM3, PICALM, PIN4, PITHD1, PLK1, PLS1, POMP, PPAT, PPIF, PPP1R12C, PPP1R21, PPP2R1B, PRIM2, PSAT1, PTK2B, PTPN1, PTPN6, PTPN9, PTPRF, PTPRJ, PYCARD, RAB11FIP1, RAB27B, RAB34, RBM22, RBM39, RCN1, RDH11, REEP6, RHPN2, RIF1, RNF114, RNF149, RNF181, RPF2, RRM2, RRP15, RSU1, RTN1, SAMHD1, SCPEP1, SCRN2, SCYL2, SDF2, SDHA, SERPINB1, SERPINH1, SETD3, SETD7, SH2D4A, SH3GLB2, SH3PXD2B, SHKBP1, SIL1, SLC12A2, SLC12A7, SLC16A3, SLC25A24, SLC38A2, SLC39A14, SLC3A2, SLC4A2, SMARCAD1, SNAP23, SNAP29, SOD2, SPAG7, SPAG9, SPINT2, SPTLC2, SQSTM1, SRRM2, SRXN1, STAT1, STAT2, STAT3, STK3, STXBP1, STXBP3, SULT1A4, SUN1, SUN2, SURF6, TAGLN2, TAX1BP1, TBC1D13, TDRKH, TES, TGM2, TIMCC, TIMM10, TIMM9, TK1, TMX2, TNFRSF10A, TOM1L2, TOR1A, TOR1AIP2, TPBG, TRAFD1, TRIM16, TSPYL1, TUBB4A, TXNDC17, UACA, UAP1L1, UBAP2, UBE2L6, UBE2S, UBL5, UBLCP1, UBTF, UBXN1, UCK2, UHRF1, UQCC2, UROS, USP36, UTP18, UTP20, VCL, VMP1, VTA1, WDR74, WIPF2, WRAP53, YAP1, YBX3, ZFAND6, ZNF185, ZNF787
Column: mmc4.xlsx-Sheet2-SAHA_Method_SILAC

Genes (105): ADSS1, AGR2, ALCAM, AMFR, ASS1, ATAD2, ATP1B1, ATP6AP1, ATRN, AURKA, AURKB, BCAM, BSG, CA12, CALCOCO2, CD55, CD63, CDC123, CDC50A, CDH1, CDK4, CEBPB, CLU, CPD, CSNK1D, CTSD, DAG1, DCAF7, ETF1, ETNK1, FAM234A, FKBP8, FLYWCH2, GGCX, GHITM, GNL3L, GOLM1, GSPT1, HLA-A, HLA-C, HNRNPC, HSBP1, JAK1, KDM5C, LAMA5, LAMB1, LAMC1, LGALS3BP, LIPA, MIF4GD, MLF2, MLPH, MORF4L1, MPG, MPZL1, MTUS1, MUL1, NDUFB6, NRCAM, PHYH, PLD3, PLK1, POMP, PSMB10, PTPRF, RACGAP1, RNF181, RRBP1, RRM2, RTF2, SCARB1, SCD, SCPEP1, SEC62, SERF2, SHKBP1, SLC12A2, SLC1A4, SLC6A6, SNX17, SQSTM1, SRXN1, SSBP1, STAT2, TAX1BP1, TCAF1, TGOLN2, TIMM17A, TIMMDC1, TJP3, TMEM106B, TPM1, TPX2, TRAPPC1, TRIM26, TYSND1, UBE2C, UBE2S, UBL5, UHRF1, UXS1, VPS72, VRK2, WDR54, ZNF428
Column: mmc4.xlsx-Sheet2-CC_885_Method_SILAC

Genes (97): ACTL6A, ADSS1, AGR2, APPL2, ARHGAP18, ARSB, BCS1L, BET1L, BLOC1S1, CAST, CDH1, CHD2, CLU, CNOT10, CNPY3, CPS1, CRIP2, CSTF1, CTSD, DHX32, DPP8, ECE1, EIF4B, ERGIC3, ETNK1, FAM107B, FBXO7, FLOT2, FTH1, GLUL, GMDS, GMPPA, IKBIP, IQGAP2, IQGAP3, IRS1, KIF3A, KLC4, LGALS3BP, LSS, LXN, LYRM4, LZTFL1, MAP2K1, MGAT2, MICU2, MKI67, MORF4L1, MRPL13, MRPL15, MRPS25, MTMR9, MUC5B, NAA35, NDRG1, NF1, NHERF1, NIBAN1, NLE1, PBLD, PDCD4, PDLIM7, PET100, PKP3, PNKD, POLD1, POLR2B, PRKACB, RAB27B, RAPH1, RBCK1, RHOF, ROCK1, RPS27, SBNO1, SELENBP1, SGSH, SLC12A2, SLC38A2, SPAG1, STK10, STXBP2, SULT1A1, SULT1A4, SULT2B1, SYVN1, TMEM70, TMT1B, TP53RK, TPD52L1, TPM1, TPR, UBR1, USP34, WDR26, ZC3HC1, ZDHHC5
Column: mmc4.xlsx-Sheet2-Isodeoxyelephantopin_Method_SILAC

Genes (583): AAAS, AARS2, ABCD3, ABCF2, ABHD10, ABT1, ACAA1, ACAA2, ACAD9, ACADM, ACAT1, ACO2, ACOT9, ACSF3, ADNP, ADPGK, ADSS2, AGPAT1, AK2, AKAP13, AKAP8, AKAP8L, ALDH6A1, ALDH7A1, ALG5, APMAP, ARGLU1, ARHGEF2, ARHGEF7, ARID1A, ARID1B, ARID2, ARID4A, ASMTL, ASPH, ATF7, ATL3, ATP13A1, ATP2B4, ATP2C1, ATP6V0A1, ATP6V0D1, ATP6V1A, ATP6V1B2, ATP6V1C1, ATP6V1E1, ATP6V1H, ATXN2L, AUP1, BAG1, BAG2, BAIAP2, BAIAP2L1, BASP1, BAZ1A, BAZ1B, BCKDHA, BCKDHB, BCL7B, BCOR, BOD1L1, BPTF, BRD1, BRD2, BRD7, BTAF1, BTF3L4, BUD13, C1QBP, C1orf35, CALU, CBX5, CCDC137, CCDC59, CCNT1, CCT2, CCT3, CCT4, CCT5, CCT6A, CCT7, CCT8, CDC16, CDK9, CDYL, CELF1, CENPB, CENPC, CHD1, CHD3, CHD7, CHD8, CHTOP, CISD2, CKAP4, CKMT1A, CLCC1, CLIP1, CLU, CLUH, CNBP, CNOT1, COIL, COXFA4, CPD, CPSF6, CPT2, CREBBP, CS, CSDE1, CSNK2A1, CTNNB1, CTNNBL1, CTPS1, CTR9, CTSB, CTSD, CUL4A, CUX1, CYB5R1, CYB5R3, DAD1, DARS1, DAXX, DAZAP1, DBT, DCAF13, DCTN1, DCXR, DDB2, DDX1, DDX21, DDX49, DDX51, DDX55, DDX56, DHCR24, DHCR7, DHRS7B, DHTKD1, DHX16, DHX29, DHX33, DHX38, DIS3, DLD, DLG1, DLST, DMAP1, DNAJA1, DNAJB1, DNAJC2, DNAJC21, DNAJC5, DNAJC7, DNPH1, DPF2, ECH1, ECHS1, ECI2, EEF1G, EFHD2, EHD4, EHMT1, EHMT2, EIF2A, EIF4G2, EMC1, EP400, EPB41L1, EPHX1, EPPK1, EPRS1, ERGIC3, ERMP1, ESF1, ETFA, ETFB, ETHE1, EWSR1, FAF2, FAHD1, FCF1, FDX1, FEN1, FH, FKBP5, FKBP8, FLNB, FLYWCH1, FSAF1, FTO, G6PD, GATAD2A, GATAD2B, GBA1, GBF1, GCDH, GDI1, GFPT1, GLUD1, GLYR1, GNAI2, GPATCH4, GPKOW, GRB2, GRN, GTF2A1, GTF2I, GTF3C5, HACL2, HADHA, HADHB, HEXIM1, HIBADH, HIP1R, HLTF, HMOX1, HNRNPH2, HNRNPLL, HSD17B10, HSD17B4, HSPA4, HSPA9, HSPB1, HSPD1, IARS2, IDH2, IDH3A, IFT27, IMMT, INCENP, INTS9, ISY1, ITGA2, JUND, KANK2, KARS1, KDM2A, KHDRBS1, KHSRP, KIF22, KMT2A, KRT18, LARP7, LBR, LEMD2, LGALS1, LGALS3BP, LIG3, LLPH, LPCAT1, LPP, LRPPRC, LRRFIP1, LRWD1, LSM5, LTA4H, LUC7L2, LUC7L3, MAD1L1, MAGT1, MARCKS, MAX, MBD3, MBOAT7, MDH2, ME2, MEAF6, MECP2, MED31, METTL15, MGA, MGST3, MICU2, MIDEAS, MKI67, MNAT1, MPHOSPH6, MPRIP, MRPS2, MRPS31, MSH2, MSH6, MT-CO2, MTA1, MTARC1, MTCH2, MTDH, MYH10, MYOF, NAA50, NCAPD3, NCAPG, NCAPH, NCEH1, NCLN, NCOR2, NDUFS1, NDUFV1, NELFA, NELFCD, NELFE, NFIA, NFIB, NFIC, NFKB2, NFRKB, NMT1, NOB1, NOL11, NOL8, NOLC1, NOTCH2, NPC1, NPC2, NRM, NSA2, NSUN2, NUB1, NUFIP2, NUP42, NXF1, OAT, OGDH, OGT, ORC2, ORC5, OSBPL9, OXCT1, OXSM, P4HB, PACSIN3, PAK4, PAPSS1, PBRM1, PC, PCF11, PCYOX1, PDCD6, PDCL3, PDHB, PFKFB2, PHB2, PHF14, PHF3, PHIP, PIH1D1, PITRM1, PKP2, PLD3, PLEC, PLXNB2, PML, PMPCA, PMPCB, PNO1, POLR1B, POLR1F, POLR2G, POLRMT, PPHLN1, PPP1R8, PPWD1, PRDX1, PRDX3, PRDX5, PRKAR1A, PRPF38B, PSMA5, PSMA6, PSMB1, PSMB4, PSMB5, PSMC1, PSMC2, PSMC3, PSMC5, PSMD1, PSMD11, PSMD12, PSMD13, PSMD14, PSMD2, PSMD3, PSMD4, PSMD5, PSPC1, PSPH, PTBP1, PTCD3, PTGES3, PTPN1, QKI, RAB18, RAB21, RAB2A, RAB34, RABGGTB, RABL3, RAI1, RBBP6, RBBP7, RBM33, RBM47, RBM5, RBMX, RBMXL1, RBX1, RDH11, RECQL, RFC4, RHOT2, RIF1, RMDN1, RMDN3, RNF169, RNF20, RNF40, RPA1, RPAP3, RPL13, RPL13A, RPL18, RPL19, RPL22L1, RPL23A, RPL28, RPL35A, RPL36, RPL6, RPP30, RPS13, RPS16, RPS18, RPS19BP1, RPS28, RREB1, RRP15, RRP36, RSF1, RSRC2, RYBP, SAP18, SART3, SCAF11, SCARB2, SCD, SCRIB, SDHA, SDHB, SEC13, SEC24D, SEL1L, SELENBP1, SET, SF3B5, SH3GL1, SHMT2, SKIC8, SLC16A1, SLC16A3, SLC1A5, SLC25A13, SLC25A4, SLC25A5, SLC2A1, SLC35B2, SLX9, SMARCA4, SMARCC1, SMARCD1, SMARCE1, SMC2, SMC4, SMCHD1, SND1, SNIP1, SNRPB2, SNRPD1, SP1, SPCS3, SPEN, SPG21, SRPRB, SRSF2, SRSF5, SRSF6, SSB, ST13, STAG2, STOML2, STT3A, SUCLA2, SUN1, SURF6, SYF2, SYNE2, TAF4, TAF6, TAP2, TAPBP, TARS2, TERF2, TEX264, TFAP2A, TFAP2C, TFAP4, THAP11, THOC3, TMCO1, TMEM214, TMEM70, TMTC3, TMX3, TMX4, TOE1, TOP1, TOX4, TPD52L2, TRIAP1, TRIM24, TRIM28, TRIM33, TRIP13, TRMT1L, TRPS1, TRRAP, TSFM, TSLIG3B, TSR1, TST, TUFM, TXLNG, UCHL5, UIMC1, UPF3B, UQCRC1, URB2, USP36, UTP14A, UTP3, UTP6, VAMP7, VAPA, VCP, VDAC1, VDAC2, VDAC3, VMP1, VRK2, WAC, WDHD1, WDR11, WDR33, WDR70, WDR74, WDR76, WIZ, WRAP53, WTAP, XRCC1, XRCC5, XRCC6, YAP1, YEATS4, YKT6, YWHAZ, ZC3H11A, ZC3HAV1, ZCCHC8, ZFP91, ZMPSTE24, ZMYM3, ZMYM4, ZMYND11, ZMYND8, ZNF106, ZNF148, ZNF384, ZNF644, ZNF687, ZRANB2
Column: mmc4.xlsx-Sheet2-Trichostatin_A_Method_label_free

Genes (548): AAAS, ABCB7, ABCD3, ABHD10, ABHD14B, ABLIM1, ABT1, ACAA1, ACAA2, ACAD9, ACADM, ACADVL, ACAT1, ACAT2, ACLY, ACO2, ACOT13, ACOT9, ADNP, ADPGK, ADRM1, ADSL, AGL, AIFM1, AKAP13, AKAP8, ALDH16A1, ALDH18A1, ALDH6A1, ALDOA, ALG2, ANKRD17, ANO10, AP2A1, AP2B1, APMAP, AQR, ARHGEF2, ARID1A, ARID2, ASCC3, ASMTL, ASS1, ATAD1, ATP1A1, ATP2B4, ATP2C1, ATP6V0A1, ATP6V0D1, ATP6V1A, ATP6V1B2, ATXN2L, BAIAP2L1, BANF1, BAZ1A, BCAS2, BCKDHB, BCOR, BMS1, BPTF, BRD2, BRD7, BYSL, C12orf57, C1orf35, CALU, CAMK2G, CAPN1, CARS1, CARS2, CAT, CCDC137, CCDC59, CD55, CD59, CDC123, CDK5RAP3, CEP170, CHD3, CISD1, CISD2, CKMT1A, CLIP1, CLU, CNDP2, CNOT1, COX5B, COX6C, COX7A2L, CPD, CPOX, CPSF1, CPSF4, CPT2, CRELD2, CSTF2, CTDSPL2, CTPS1, CTSA, CTSB, CTSD, CUL4A, CUX1, CXXC1, CYB5B, CYB5R1, DAD1, DARS2, DBT, DCPS, DDB2, DDX18, DDX20, DDX21, DDX42, DDX50, DDX51, DDX52, DDX54, DDX56, DECR1, DHRS7, DHRS7B, DHTKD1, DHX30, DHX33, DIMT1, DIS3, DLAT, DLD, DLG1, DLST, DMAP1, DNAJB12, DNAJC10, DNAJC2, DNAJC21, DNAJC3, DNAJC5, DNAJC8, DNMT1, DNTTIP1, DPF2, DPP3, DPP9, DSP, DYNC1LI1, ECHS1, ECI2, EEF1B2, EEF2, EFHD2, EHMT1, EHMT2, EIF2S1, EIF4A1, EIF4G2, ELAC2, EMC1, ENY2, EPPK1, ERCC6, ERGIC3, ERLIN2, ERMP1, ESYT2, ETFA, ETFB, ETHE1, F11R, FAHD1, FASTKD2, FCF1, FDFT1, FH, FKBP10, FKBP4, FKBP8, FOXK2, FSAF1, FTO, FXN, FXR1, FYTTD1, G6PD, GATAD2A, GBA1, GCSH, GEMIN4, GEMIN5, GFM1, GLS, GNAI2, GNS, GOLGA3, GOPC, GPAA1, GPATCH4, GPD2, GPKOW, GRN, GTF2I, GTF3C2, GTF3C5, H1-0, HADH, HADHA, HADHB, HDLBP, HEATR1, HEATR3, HELLS, HEXB, HIBADH, HINT2, HMG20B, HMOX1, HSD17B10, HSD17B4, HSD17B8, HSDL2, HSPE1, IARS2, ICAM1, IDH2, IDH3A, IDH3B, INTS6, IPO4, IPO7, ITGAV, ITPR3, JAK1, KAT7, KHSRP, KIF22, KRT18, KTN1, L1CAM, LAMTOR5, LARP4B, LDHA, LEMD2, LETM1, LGALS3BP, LIG3, LIMA1, LMAN2, LRPAP1, LUC7L2, LYRM7, MAVS, MAX, MAZ, MBD3, MCCC1, MDH2, MDN1, ME2, MECP2, MED23, MEPCE, METAP1, MGST1, MGST3, MIPEP, MISP, MIX23, MLEC, MMGT1, MPG, MPHOSPH6, MPRIP, MRGBP, MRPL13, MRPL15, MRPL19, MRPL39, MRPL49, MRPS2, MRPS31, MRPS7, MTCH1, MTF2, MTHFD1, MVP, MYBBP1A, MYDGF, MYO1B, NAA25, NBN, NCAPG, NCAPH, NCOA5, NDUFA11, NDUFA12, NDUFA2, NDUFA8, NDUFAF2, NDUFS1, NDUFS7, NDUFV1, NDUFV2, NELFB, NFKB2, NIPBL, NIPSNAP1, NKTR, NLE1, NNT, NOB1, NOC4L, NOL8, NOP56, NPC2, NPTN, NT5C2, NUP42, OAT, OGDH, OGFOD1, OGT, ORC2, OSBPL9, OXCT1, PA2G4, PAK2, PAPSS1, PBRM1, PC, PCBP2, PCYOX1, PDHB, PDHX, PDXDC1, PELP1, PEX3, PFAS, PHF14, PHF6, PHIP, PI4K2A, PKP2, PLOD2, PML, PNO1, PNPT1, PODXL, POGZ, POLA2, POLDIP2, POLR1E, PPA2, PPP1R14B, PPP1R8, PPP2R1A, PPP2R1B, PPT1, PPWD1, PRDX5, PREB, PRMT1, PRPF31, PRRC2A, PSAP, PSMA5, PSMC1, PSMC2, PSMC3, PSMC4, PSMC5, PSMC6, PSMD1, PSMD12, PSMD13, PSMD2, PSMD4, PSMD6, PSMD7, PSMD8, PSPH, PTBP3, PTCD3, PTK2, PTPN23, PTRH2, PUS7, QPCTL, RAB13, RAD18, RAD23B, RAI1, RALA, RARS1, RAVER1, RBM19, RBM42, RBM5, RBMX, RCL1, RDX, RECQL, RFC4, RIF1, RMDN1, RMDN3, RNH1, RPA1, RPAP3, RPL24, RPL7L1, RPS19BP1, RPS20, RPS24, RRP12, SACM1L, SAP30BP, SARS2, SCARB2, SDHA, SDHB, SEC16A, SEC22B, SEC61B, SERBP1, SETD2, SFXN3, SH2D4A, SKIC8, SLC12A2, SLC1A5, SLC25A5, SLC25A6, SLC2A1, SLC4A2, SLX9, SMARCA2, SMARCA4, SMARCB1, SMARCC1, SMARCD1, SMARCE1, SMC2, SMC4, SMCHD1, SNIP1, SNX5, SP1, SPCS3, SPEN, SPTAN1, SRCAP, SRM, SRP14, SRP68, SRP9, SSBP1, STAG1, STAG2, STIM1, STIP1, STOM, STRBP, STT3B, SUCLA2, SUGP1, SUN1, SUN2, SURF4, SURF6, TAF6, TAGLN2, TAP2, TARS1, TARS2, TCEA1, TCF20, TCF25, TEX10, TFAP2A, THEM6, TIMCC, TK1, TLN2, TMCO1, TMED1, TMED10, TMED7, TMED9, TMEM205, TMEM214, TMEM263, TMEM33, TMT1A, TOPBP1, TPX2, TRAM1, TRIAP1, TRIM27, TRIP13, TRIP6, TSPO, TSR1, TST, TTC27, TUBB6, TUFM, TXLNG, TXN2, UBE2M, UBQLN4, UBR5, UHRF1, UHRF2, UQCRB, UQCRC1, UQCRQ, URB1, USP36, UTP18, UTP20, UTP25, UTP6, VAMP7, VAT1, VDAC1, VDAC2, VDAC3, VIM, WDHD1, WDR26, WDR33, WDR4, WDR74, WIZ, XPO1, XPOT, YAP1, YTHDC2, ZBTB7A, ZC3H13, ZCCHC8, ZMYM3, ZNF106, ZNF148, ZNF281, ZNF598, ZNF687
Column: mmc4.xlsx-Sheet2-SAHA_Method_label_free

Genes (664): AAGAB, AATF, ABHD12, ABHD14B, ABR, ABRACL, ABT1, ACAT2, ACO1, ACY1, ADA, ADAM15, ADAM17, ADD3, ADI1, AFF4, AGPAT5, AGRN, AGTPBP1, AK1, AKAP10, AKR1A1, ALDOC, ALG2, ALKBH4, AMBRA1, ANLN, ANXA3, ANXA4, ANXA5, AP1S1, AP4B1, AP5Z1, APEH, APIP, APOBEC3B, ARF5, ARHGAP18, ARHGAP5, ARHGEF16, ARL3, ASL, ASPM, ASXL2, ATAD2, ATE1, ATG101, ATG16L1, ATIC, ATP6V1H, AURKA, AURKB, BAG3, BANF1, BID, BIRC5, BLOC1S2, BLZF1, BNIP1, BOLA2, BPNT1, BRD2, BRD9, BRWD1, BST2, BTBD1, BTF3L4, BZW2, C11orf68, C15orf40, C18orf21, C1orf198, C2CD5, C7orf25, C8orf33, C9orf40, CAMK1, CAMLG, CAMSAP2, CBR1, CBR4, CBS, CBX4, CCDC47, CCDC59, CCDC85C, CCNA2, CCNB1, CCS, CD55, CDC20, CDCA2, CDCA5, CDCA8, CDK5RAP2, CDKN1A, CENPF, CENPH, CENPN, CENPQ, CFL2, CHAC2, CHCHD10, CHPF, CIB1, CIZ1, CKB, CLK3, CLU, CMBL, CNBP, CNOT7, CNOT8, COPS7B, COX19, COX20, COX7A2L, CRABP2, CRELD1, CRIP2, CRLF3, CRYL1, CSNK2B, CTH, CTNNB1, CTSA, CTTN, CTU2, CYB5R1, CYBA, DAG1, DBI, DCAF13, DCAF6, DCAF7, DCK, DCPH1, DCTN4, DCUN1D1, DDI2, DDT, DDX19B, DDX24, DDX27, DDX31, DDX41, DDX49, DDX56, DENND10, DERL1, DFFA, DHDDS, DHFR, DHX33, DLG3, DLG5, DNAJA1, DNAJB1, DNAJB12, DNAJB6, DNAJC15, DNM1L, DNPH1, DNTTIP2, DOCK1, DOCK5, DPY19L1, DROSHA, DTD1, DTL, DUS1L, DUSP11, DUSP9, DYM, EAPP, ECT2, EEF2K, EIF2AK1, EIF2B4, EIF4H, ELAVL1, ELL, ELOF1, EMC3, EMC6, EMC7, ENDOG, ENO2, EPB41L1, EPM2AIP1, ETNK1, EWSR1, F11R, FAH, FAM114A2, FAM120C, FAR1, FAU, FBXO11, FBXO28, FBXO38, FDFT1, FEM1B, FKBP3, FKBPL, FLYWCH2, FN3KRP, FOCAD, FRG1, FTH1, FUCA1, FYCO1, GALE, GALK1, GALK2, GALM, GALNT6, GAMT, GFUS, GGA1, GGA3, GGCT, GLOD4, GLRX2, GLS, GMFB, GMNN, GMPPB, GNAS, GNL2, GNL3L, GNS, GOLGA5, GON4L, GOSR2, GPI, GPX4, GRB7, GSS, GSTM4, GSTO1, GTF2H2C, GTF2H3, GTSE1, GUSB, GYG1, H1-10, H4C1, HAUS3, HELZ2, HERPUD1, HINT1, HMG20B, HMGB2, HMGB3, HMMR, HMOX1, HNRNPDL, HNRNPK, HPS5, HS1BP3, HSD3B7, HSPA5, HSPA8, HSPH1, IBA57, IBTK, ICE1, IDH1, IFI30, IFRD1, IGSF3, INCENP, IRGQ, ISG15, ISY1, ITGAV, ITPA, JUNB, KANSL3, KAT2A, KAT5, KAT7, KCTD10, KCTD5, KDM2A, KDM5A, KIAA1191, KIF13A, KIF15, KIF1B, KIF20A, KIF20B, KIF22, KIF23, KIF2C, KPNA2, L3HYPDH, LAMA5, LAMB2, LAMC1, LARP4, LASP1, LGALS3BP, LIPA, LLGL2, LLPH, LMBRD2, LPGAT1, LRIF1, LRRC20, LRRC41, LZTFL1, MAD2L1BP, MAGED1, MALSU1, MAN1A2, MAN1B1, MAP2K2, MAP2K6, MAPK1IP1L, MARCKS, MAT2B, MAZ, MBD4, MCL1, MCM3AP, MCRS1, MDH1, MED10, MED12, MED13, MED14, MED31, MFN1, MFN2, MIF, MINK1, MIS18A, MKI67, MKLN1, MKRN1, MORF4L1, MORF4L2, MPI, MRFAP1, MRPS6, MSRB2, MSTO1, MTHFD1, MUC1, MUL1, MVK, MVP, MYBL2, MZT1, NAGLU, NANS, NDRG3, NDUFB1, NDUFS5, NDUFS7, NEU1, NFKBIE, NFRKB, NFXL1, NHSL3, NIBAN2, NINJ1, NIP7, NME1, NME3, NOL11, NOL3, NOL6, NOL7, NOM1, NOMO2, NOP10, NOTCH1, NPC1, NPC2, NPEPL1, NSA2, NSRP1, NSUN6, NT5DC2, NUCKS1, NUDCD2, NUDT2, NUDT3, NUMBL, NUP188, NUSAP1, NUTF2, ODF2, ODR4, OGFOD2, ORC6, OS9, OTUD4, OXR1, P4HA2, PAFAH1B2, PAFAH1B3, PAICS, PAIP2, PCBD1, PCNP, PCNT, PDCD4, PDLIM1, PDXK, PDXP, PDZD11, PEBP1, PEPD, PEX13, PFDN4, PFDN5, PFKM, PFN2, PGAM1, PGLS, PGM1, PGM2, PGM3, PGP, PHF23, PHKA1, PHKA2, PHKB, PHLDA2, PHPT1, PHRF1, PIK3R1, PIK3R3, PIP5K1A, PJA2, PKMYT1, PLCB3, PLIN3, PLK1, PNKD, POLR3K, PPCS, PPIA, PPIP5K2, PPM1A, PPP1R14B, PPP2R5A, PPP2R5D, PPP6R2, PPTC7, PRC1, PRMT9, PRORP, PRPF6, PRPSAP2, PRR11, PSMG3, PSMG4, PTBP2, PTER, PTGFRN, PTGR1, PTGR3, PTP4A1, PURA, QPRT, RAB1B, RABL6, RACGAP1, RAD23A, RAD51, RB1, RBBP9, RBM42, RBM5, RBSN, RCCD1, RCN2, RDX, REXO4, RIOK3, RLF, RNF123, RNF14, RNF181, RNPEP, RPE, RPF1, RPL17, RPL34, RPL36AL, RPS13, RPS15A, RPUSD3, RRM2B, RRN3, RRP36, RRP7A, RSL24D1, RTN3, RWDD1, S100A11, S100A6, SACK1D, SACK1H, SBF1, SCAPER, SCD, SCRN1, SCYL3, SDC4, SDE2, SDF4, SDSL, SEC62, SELENBP1, SERPINB1, SF3B6, SFN, SFT2D3, SH3BGRL, SHCBP1, SHKBP1, SHMT1, SIN3B, SKA3, SLBP, SLC30A6, SLC44A1, SLU7, SMARCA4, SMARCD1, SMG6, SMTN, SMYD4, SNRNP48, SNX12, SNX2, SOD2, SORT1, SOS1, SPAG5, SPATS2L, SPDL1, SPRYD3, SPRYD7, SPTLC2, SPTY2D1, SQLE, SQSTM1, SREBF1, SRI, SRR, SRXN1, STAU1, STK26, STX10, STX18, SUN1, SUPT4H1, SUPT6H, SURF6, SYF2, SZRD1, TACC3, TAF11, TAF7, TAF9, TAF9B, TAP2, TAPBP, TARS3, TAX1BP1, TAX1BP3, TBCA, TCOF1, TDP1, TDP2, TFG, THYN1, TIMM17A, TIMMDC1, TK1, TLN2, TMBIM6, TMCO1, TMED2, TMED7, TMEM106B, TMEM201, TMEM209, TMEM214, TMSB10, TMSB4X, TMX2, TNFRSF10A, TNRC18, TOR1AIP2, TOR2A, TP53RK, TPD52L1, TPMT, TPX2, TRAF4, TRAM1, TRAPPC6B, TRIM11, TRIM16, TRIM27, TSC22D1, TSPYL1, TTC14, TTC38, TTC39C, TTK, TTPAL, TTYH3, TUBB4A, TUFT1, TXNDC17, TXNL4B, TXNRD3, UAP1L1, UBE2C, UBE2J1, UBE2S, UBR3, UBXN4, UQCC6, USP13, USP30, UTP6, UXT, VAMP8, VIPAS39, VMA12, VPS72, VPS8, WBP2, WDR46, WDR54, WDR74, WTAP, XTBD1, XXYLT1, YPEL5, YY1AP1, ZBTB11, ZBTB7A, ZFAND1, ZFAND5, ZFP36L2, ZFR, ZFYVE19, ZMPSTE24, ZNF148, ZNF281, ZNF593, ZNHIT6, ZWINT
Column: mmc4.xlsx-Sheet2-Bortezomib_Method_label_free

Genes (367): AAMDC, ABHD12, ABT1, ACTR6, ADAM15, ADAM17, ADI1, AGRN, AGTRAP, AKAP11, ALG11, ALG2, ALKBH4, AMBRA1, ANKRD40, ANLN, ANXA3, ANXA4, AP4B1, AP5B1, AP5Z1, ARAF, ASPM, ATG101, ATP6V1H, AURKA, AURKB, B4GALT3, BAG3, BASP1, BIRC5, BLOC1S2, BLZF1, BOLA3, BTF3L4, BUB1B, C9orf40, CAMLG, CAMSAP2, CANT1, CAP1, CBR4, CCDC59, CCNA2, CCNB1, CD55, CDC20, CDCA5, CDCA8, CDK5RAP2, CDK7, CDKN1A, CEBPB, CENPF, CENPH, CERT1, CFL2, CHPF, CHPF2, CIB1, CIZ1, CKS2, CLU, CMBL, CNBP, CNOT8, CPNE1, CRIP2, CTH, CTNNB1, DCAF13, DCAF7, DCTN4, DDI2, DDX24, DDX31, DEPTOR, DESI1, DFFA, DHX32, DIP2A, DLG3, DLGAP4, DNAJB1, DNAJB6, DNPH1, DNTTIP2, DUSP11, DYNLL1, EAPP, ECT2, EDF1, ELL, ELOF1, EMC6, EMC7, EPB41L1, ETNK1, EXT2, FAH, FAU, FBXO11, FBXO28, FBXO38, FDFT1, FDX1, FEM1B, FHL3, FRG1, GABARAP, GALM, GAMT, GGCX, GLRX2, GLTP, GMFB, GMNN, GNL2, GNL3L, GOLGA5, GOLT1B, GRB7, GSTM4, GTF2B, GTSE1, GXYLT1, H2AX, HACD2, HAUS2, HDAC6, HELZ2, HERPUD1, HJURP, HMBS, HMG20B, HMGN4, HMMR, HMOX1, HNRNPA3, HNRNPC, HNRNPDL, HSD3B7, HSPA5, IBTK, IFRD1, INCENP, IREB2, ITGAV, JUNB, KANSL3, KCTD10, KCTD3, KDM2A, KDM5A, KIF11, KIF15, KIF20A, KIF20B, KIF22, KIF2C, KIFAP3, KNSTRN, KPNA2, LAMA5, LAMB2, LAMC1, LAMTOR5, LARP4, LMBRD1, LSM7, LUC7L, MAGED1, MALSU1, MALT1, MAN1A2, MAP2K6, MAX, MAZ, MBD4, MCL1, MCM3AP, MDH1, MED13, MED14, MED31, MEN1, MFN1, MFN2, MINK1, MKLN1, MKRN1, MON1B, MORF4L1, MORF4L2, MRFAP1, MRPL20, MRPL55, MSRB2, MTCL2, MUL1, MYBL2, NDRG2, NDUFS5, NDUFS7, NFRKB, NFXL1, NOL11, NOL7, NOM1, NOMO1, NOMO2, NOP10, NPC1, NSMCE2, NSUN6, NUDT16, NUMBL, NUSAP1, ODF2, ODR4, ORC6, OS9, OSBPL8, P4HA2, PALM, PCNP, PCNT, PDZD11, PEX3, PGAM1, PGP, PGRMC1, PHLDA2, PHRF1, PIK3R3, PIP5K1A, PJA2, PKMYT1, PLK1, PPCS, PPHLN1, PPP6R2, PPTC7, PRC1, PRPF38B, PRPS2, PRR11, PTBP2, PTGR3, PTP4A1, R3HCC1, RABL2B, RAD51, RANBP6, RBFOX2, RBM3, RBM42, RBM45, RBM5, RCCD1, RCN2, RDX, RHBDD2, RLF, RNF14, RNF181, RPL11, RPL17, RPL34, RPL36AL, RPP14, RPS20, RPS27, RTN4, S100P, SACK1D, SACK1H, SCAPER, SCD, SCRN2, SCYL3, SDE2, SDF4, SFT2D3, SHCBP1, SHKBP1, SKA1, SKA3, SLBP, SLC27A2, SLC38A1, SLC4A7, SMARCD1, SMG5, SMTN, SMYD4, SNF8, SNRNP48, SOS1, SPATS2L, SPDL1, SPG11, SPRYD7, SPTY2D1, SQLE, SQSTM1, SREBF1, SRR, SRXN1, SSR3, STAU1, STRN4, STX10, STX18, SURF6, SYTL4, TACC3, TAF11, TAF7, TAX1BP1, TBC1D10A, TDP1, TDP2, TK1, TLK2, TMBIM6, TMEM106B, TMEM214, TMSB4X, TMX2, TNFAIP8, TNPO2, TOMM20, TOR2A, TPT1, TPX2, TRIM37, TSPYL1, TSR2, TTC14, TTK, TYSND1, UBE2C, UBE2J1, UBE2R2, UBE2S, UBR2, UBXN4, UQCC6, UTP23, UXT, VAMP8, VPS72, WBP2, WDR54, WRN, YEATS4, YY1AP1, ZBTB7A, ZFAND5, ZFP36L2, ZFYVE19, ZMAT2, ZNF277, ZNF574, ZNF706, ZNHIT6
Column: mmc4.xlsx-Sheet2-YSY01A_Method_label_free

Genes (50): AARS1, AKR1C3, ALDH18A1, ANXA1, ANXA5, ASNS, ASPH, CBX3, CTSD, DCTPP1, EIF1, EIF5, EPRS1, GCLC, GCLM, GDI1, GFPT1, GMDS, HMOX1, HSP90B1, HSPA5, HSPH1, HYOU1, IDH1, KPNA2, LRRC59, ME1, NAMPT, NASP, PGD, POF1B, PSAP, PSAT1, RANBP1, RBBP4, S100P, SEC23B, SEC61B, SFN, SLC12A2, SLC1A5, SLC2A1, SLC3A2, SLC7A5, SQSTM1, SRPRB, SRXN1, UGDH, WARS1, YARS1
Column: mmc6.xlsx-Sheet2-Natural_product_signatures

Genes (391): AARS2, ABCF2, ABCF3, ABHD10, ABHD11, ABHD5, ACAA2, ACACA, ACADM, ACADVL, ACAT1, ACO1, ACO2, ACOT9, ACSS1, AHNAK, AHNAK2, AK3, ALCAM, ALDH1B1, ALDH6A1, ANKFY1, ANLN, ANXA11, ANXA2, ANXA4, ANXA6, ANXA7, AP1M1, AP1S1, AP3M1, APOBEC3B, APRT, ARAP1, ARF4, ARHGEF1, ARL1, ARMC6, ATAD1, ATP13A1, ATP6V0D1, AURKA, BAG3, BAIAP2, BCL2L1, BID, BZW1, C1QBP, CAD, CALU, CARS2, CC2D1A, CCAR2, CD47, CDC73, CEP55, CEPT1, CHD8, CLINT1, CLPTM1L, CLPX, CLU, CNOT1, CNPY2, CNPY3, COPG2, COPS3, COX4I1, COX6B1, COX7A2, COXFA4, CPPED1, CPSF2, CS, CST3, CTNNB1, DAP3, DARS2, DCUN1D5, DDX24, DDX39A, DDX47, DECR1, DHCR7, DHFR, DHX30, DLD, DLST, DNAAF5, DNAJA2, DNAJB1, DOHH, DSP, ECH1, ECHS1, ECI1, EDC4, EIF2A, EIF2AK2, EIF2B4, EIF4A1, EIF4G2, ELOVL1, EML4, EPS15L1, EPS8L2, ERAL1, ERAP1, ERLEC1, ERP29, ERP44, ETFA, ETFB, ETHE1, EXOC2, FASTKD4, FASTKD5, FEN1, FH, FITM2, FOXRED1, FUBP3, GADD45GIP1, GAPVD1, GFM1, GFPT1, GIPC1, GLS, GLUD1, GOT2, GRPEL1, GRSF1, GSDMD, GSTZ1, GTF2I, GTPBP10, GTPBP4, HADH, HADHB, HCCS, HGH1, HIBADH, HINT2, HMOX1, HNRNPH2, HNRNPM, HSD17B10, HSP90B1, HSPA1B, HSPA9, HSPB1, HSPBP1, HSPD1, HSPE1, HYOU1, IARS2, IDH2, IDH3A, IDH3B, IGF2BP2, IGF2R, ILK, IPO4, IQGAP3, ISG15, ISOC2, KEAP1, KGD4, KPNA6, LAMTOR5, LARS2, LETM1, LGMN, LONP1, LPP, LRPPRC, MAGED2, MANF, MAP1LC3B, MAP2K3, MAVS, MCAT, MCCC2, MCFD2, MCM7, MDH2, ME2, MFN2, MMS19, MRPL1, MRPL11, MRPL12, MRPL13, MRPL15, MRPL16, MRPL17, MRPL19, MRPL21, MRPL23, MRPL24, MRPL28, MRPL3, MRPL37, MRPL38, MRPL4, MRPL44, MRPL45, MRPL46, MRPL47, MRPL49, MRPL50, MRPL53, MRPL54, MRPL55, MRPL9, MRPS10, MRPS12, MRPS16, MRPS18B, MRPS2, MRPS22, MRPS23, MRPS25, MRPS26, MRPS27, MRPS28, MRPS30, MRPS31, MRPS34, MRPS35, MRPS7, MRPS9, MRRF, MTHFD1L, MYO6, NCAPG, NDUFA10, NDUFA12, NDUFA13, NDUFA5, NDUFA9, NDUFAF2, NDUFAF4, NDUFB11, NDUFB4, NDUFB9, NDUFS1, NDUFS2, NDUFS3, NDUFS8, NDUFV1, NDUFV2, NEDD4L, NEK7, NHERF1, NR2F2, NT5C2, NT5DC2, NT5DC3, NTPCR, NUBP2, NUCB1, NUCB2, NUP155, NUP62, NXN, OAT, OCIAD2, OGDH, OXCT1, P4HB, PATL1, PC, PCBP1, PCK2, PDHA1, PDIA3, PDIA4, PDIA6, PDP1, PES1, PICALM, PITRM1, PMPCA, PMPCB, PMVK, PNPLA8, PNPT1, POLDIP2, POLR1C, PON2, PPA2, PPIB, PPIF, PPME1, PPP5C, PRDX4, PRKAA1, PRKCSH, PRPSAP1, PTCD3, PTPMT1, PYCR1, PYCR2, RAPH1, RBM3, RFC4, RHEB, RHOC, RIC8A, RIF1, RIGI, RPA1, RPA2, RPA3, RPP30, RPS10, RPS16, RPS18, RUFY1, SAMHD1, SAP30BP, SAR1A, SARS2, SDHA, SDHB, SEC24B, SEC24D, SEPHS1, SERPINH1, SHMT2, SLIRP, SMAD3, SMC4, SMCHD1, SNX17, SOD2, SORT1, SPATS2L, SQSTM1, SSBP1, STAT1, STAT3, STK38, SUCLG1, SUCLG2, SUMO2, SUN2, SVIL, TACO1, TARDBP, TBCD, TBCE, TFB1M, TFB2M, TGM2, TIMM23, TIMM44, TIMM50, TK1, TMEM126A, TMEM263, TNPO3, TOLLIP, TOM1, TRAP1, TRMT10C, TSR1, TST, TTI1, TUBA1C, TUBB2A, TUBB3, TUFM, TXNDC12, TXNDC5, UBA52, UBAP2L, UCK2, UGCG, UGDH, UNC45A, UQCC1, UQCC2, USP9X, VANGL1, VPS4B, WFS1, XPO5, XXYLT1, ZC3HAV1
Column: mmc6.xlsx-Sheet2-Unnamed_3

Paper: PMC10859532 (part 2 of 3)
